Source: Rummagene, which extracts columns of genes from supplementary tables. Genes are given as human symbols even where the study used another organism, and not in the table's order.

Genes (981): APOE, LSM1, ASH1L, MGLL, CCL26, VAMP7, SUCNR1, IL4R, C4B, SCG2, SOAT1, CHI3L1, ELOVL5, OTULIN, TNFSF8, C4BPB, CLU, ATP6AP1, AGTR2, GOLT1A, MAPK14, GHSR, OTUD7A, CCL21, MS4A2, PLIN2, SELP, PSMB4, MACIR, SOD2, HDAC9, GBA1, MGST2, WFDC1, PIK3AP1, S100A12, FES, HCAR3, RELT, CXCL13, JMJD6, ATP6V1F, IL18R1, DAGLB, SEMA7A, TRPV2, ADIPOR1, TRIB1, KDM6B, TINAGL1, JAK2, ARL4C, TNFRSF1A, CYSLTR1, MS4A7, ENPP3, F8, IRF3, RDH5, CTSS, AHCY, CCR2, TLR10, CX3CL1, ATRN, MAPT, HSPB1, STAT5B, GAS6, DOCK11, PTK2B, S1PR3, NDFIP1, ANXA5, NMI, UNC13D, CD14, ATP6V1E1, ICAM1, NUP85, SEH1L, RAB38, PTGIS, DUSP10, ALDH3B1, PLEK, FXYD5, SERPINA1, PLEKHO1, ZFP36, TMPRSS4, SERPINF2, GJA1, AGT, ELF3, CPM, ATP11A, IL10, CMTM7, PDPN, ATP6V1A, PARP4, NFKBIA, CCR6, GPRC5B, NOP10, TYROBP, CD27, ITGB2, SLC2A6, MRC1, NOX1, KLKB1, TRIL, ATP6AP2, NPL, VAC14, WNT5A, TLR1, FFAR4, GPER1, IL1A, RASGRP1, ENO1, NFATC3, SBNO2, CTSK, PLA2G10, GLA, BCL6B, BLVRB, METRNL, AMDHD2, JAK3, DOLPP1, MKNK1, DAB2IP, HK3, RBM3, CD163, RB1, RORA, MFSD1, SLC35A3, ID2, TMIGD3, NOTCH1, LOXL2, INHA, TLR2, CHST1, PRKCE, VAT1, ANXA1, CREB3L3, CHUK, CTSH, SNX4, DOCK10, OGFRL1, UNC93B1, GPNMB, PRCP, CLEC4D, OAZ1, FCER1G, LOXL3, CD46, B3GNT2, IRAK3, SPI1, MVK, PTGDR, DCLRE1B, NINJ1, CEBPA, DNASE1L3, IQGAP2, ALOX5, NCF2, SPHK1, CAPG, MAFG, RELA, AIF1, TMSB4X, ACKR4, ARG2, PTPN2, NFKB1, MMP9, EGR1, ABCG1, SH2D1B, TNFAIP6, ENDOU, SLC48A1, ITIH4, PSTPIP1, ITGB3, DNASE1, ADGRF5, ADAM9, LTB4R, IL27, SCPEP1, HYAL3, GHRL, PVR, NCR3, GPSM3, SCARF1, SELENOS, ACKR1, EEIG2, MTHFD1L, IL17RE, YRDC, CD6, BMP4, MAD2L2, PDCD4, SLC6A6, CD81, LYZ, PRKCZ, PRKD1, LAMTOR2, CSF1, RAB32, FOS, NUP58, SLC15A3, ITPKB, P2RX7, IL1R1, SLC49A3, CNDP2, EMB, IL6ST, MED7, PRKCA, CD19, PNMA1, CTSC, RNF181, PIK3CB, BIRC2, PRSS12, CD68, CLEC5A, FLVCR2, CORO1C, EGFR, IL31RA, CLEC4E, FCGRT, SBSPON, NOCT, ADGRE5, FCN2, KNG1, ABCA5, CCR3, UBE2F, CTSD, CD83, CSF1R, LAMP1, AKR1C2, TNFSF15, NPFF, C9, LOXL4, CD5L, PRG4, CD99, SELENOK, LACTB, SLC23A2, TGFB2, ROR2, NFKB2, HK1, IL17RB, SLC38A6, RHBDD3, ADGRE2, TNFRSF6B, AP2S1, EREG, SETD6, VAV3, EMILIN2, AKIRIN2, CD53, ABR, CFP, IL33R, PF4, TMEM150B, MEP1B, SIGIRR, NFKBIZ, FASLG, HNRNPA0, PGBD1, PML, ITGB6, CASP8, HP, TNFRSF1B, IL6R, NLRP1, RAC1, STAB1, ENPP1, LIF, IL1RAP, ABCA1, IL2RA, F11R, CXCL6, LIAS, CTSL, MYO18A, THOC5, SOCS3, BIRC3, CCL15, NFE2L1, RAB5C, RNASET2, C1QC, PIK3CG, COLEC12, LY86, GNB4, CXCR6, MAPK1, RIPK1, TNIP1, SCN9A, HDAC5, SNX2, NCR3LG1, TNFSF13B, CIZ1, TMPRSS13, EPHX2, CXCL10, LGALS9B, ALOX15, LIMK1, MAP3K8, CXCR4, SLC25A44, CSF2RA, MTPN, CUEDC2, GGT5, TEK, CNR2, TNFRSF10B, MMP28, CYBRD1, EIF2AK1, HHIPL1, SPG21, CAMK4, S100A4, SIRPB1, ESR1, C5AR2, CD300E, CR2, FAM20A, PGM2, CFD, NFX1, ATL3, TBC1D2, FABP4, SRGN, TNIP3, SMAD1, VPS18, STK39, ARSB, CARD9, PDE1B, IL16, COPS5, PNP, EFHD2, SUSD4, LGALS3, APOA1, AGER, ATM, NOX4, ENTPD7, CRTC3, TNFRSF8, NEK6, TACR1, CALHM6, NUDT9, HBEGF, IRAK2, IQGAP1, MEF2C, MYD88, HEBP1, SCARA3, ANXA4, CLOCK, BBLN, SPP1, SHPK, PYCARD, NELFCD, GPR137B, CD93, HCK, OSTM1, CTSA, IL17D, ITGA2, SGSH, HMGB1, IKBKG, SSC5D, CHST2, CD28, CD44, NFAM1, ANGPT1, GATA2, CCL25, CELA1, RAB39A, MAPK7, GLB1, CD86, OSMR, BMP6, MAPK3, SYK, B4GALT1, NAGA, LDLR, TFEC, IL6, TLR8, CALCRL, ENPP2, FGR, SHARPIN, LXN, IL10RB, RNF13, GLMP, BRI3, FERMT3, IL15, CTSZ, IL18, GGTLC3, ITGAL, HTR7, LGALS3BP, PXK, TREM2, CSTB, PTGER4, NFATC4, IER3, GNPDA1, PARK7, TMPRSS3, GSDMD, DMBT1, LRRC25, IFIH1, ATP6V1G1, LPL, SUSD2, CDH17, HSPG2, MMP12, S100A13, MMP25, KRT16, MCPH1, A2M, C1QA, SRXN1, FKBP1A, FMNL3, HFE, TSPAN17, TNFRSF11A, RICTOR, YIF1B, SIGLEC1, CXCL1, TXNRD1, LAT, PROS1, MEGF10, CD96, MAN2B1, NRP2, TNFRSF19, LY96, FAM91A1, MCL1, ANO6, MAPK13, NT5E, GCHFR, MAVS, SDC1, PLAUR, ABCF1, NUPR1, CCL2, PLBD2, ADORA2A, HRH1, BCL3, EIF4A1, ACKR3, IL1R2, CFHR5, ADIPOQ, CMKLR1, PRKCD, LYN, GBP5, PIK3CD, UBE2L3, NLRC4, CD4, LTA, NOTCH2, CYBA, FABP5, SCARA5, NLRP3, CTNS, ADPGK, TRIM5, NR1D2, RPS6KA4, CD40LG, NFRKB, INHBA, RIGI, HGF, AOAH, MRPL52, BMPR1B, HNMT, CTSB, PICALM, ETS1, SCGB1A1, CD84, TBK1, TMEM256, KIAA0930, MEFV, NAGPA, IL33, F2RL1, TLR4, CISH, IGFBP4, NOS2, SNAP23, SLC66A1, PLXNC1, IRF7, TNF, FCGR3A, AIMP1, TMPRSS2, SIRT1, HEXA, CCRL2, TOR1B, IL17RC, ARL11, ERRFI1, ZC3H12A, SLC27A5, EDNRB, CXCL11, GNA15, ATP6V1H, ADAP2, RGL1, IL1RN, GAA, CHST4, FANCD2, TNFRSF4, IDO1, PANX1, FCRLB, CCL17, FAM111B, PGD, CCL4, PGAM1, BAP1, P2RX1, REEP5, SCIN, BTK, PTAFR, CCL19, FZD5, PGLYRP1, NOD2, TNFRSF18, S100A9, ASS1, AGTR1, CRABP2, SLC22A23, CSF2, LHFPL2, F2R, ALOX15B, HDAC4, C1orf162, RPS6KA5, CD180, NAIP, CYBB, BST2, FOLR2, SERPING1, EIF5A2, OSGIN2, GNS, DPP7, ASRGL1, IKBKB, KARS1, TMED3, C1S, LIMS1, MAFB, PBK, FANCA, JAM3, BTG3, CCL8, TAFA3, VNN1, ECM1, ALOX5AP, BCL6, IL18RAP, PLEKHO2, SMAD3, RAP2B, FAS, IFI30, CFI, TNFRSF11B, CASP4, GUSB, EP300, GRN, IL34, ACOD1, SERPINB8, PPARA, REL, NLRC3, AFAP1L2, MAPK9, SPN, LGMN, VPS35, NLRX1, TNFRSF21, APOL3, TCP1, FOSL1, ACP5, ADAM28, OGG1, C7, GAB3, TNFSF9, CD34, APOD, FNIP2, SLC35E3, PTGES, SPON2, TMED7-TICAM2, SNX18, MCOLN2, SYT11, IL18BP, BDKRB2, PPARD, WFS1, STX11, PRDX5, L3MBTL3, CAMK1D, CIITA, STAP1, VAMP8, MSR1, TLR7, NFE2L2, C1QBP, ACVR1, CD200, PLSCR2, C3, TPST1, ADORA2B, CREG1, CCR1, PARP1, SCUBE1, PDE2A, FFAR2, DLL1, TMEM170B, HCLS1, BMP2, NLRP6, LGALS8, MMP14, ACE2, ITGAV, TSPAN2, SSC4D, C6, CCR5, USP18, GATA3, CD59, LYSET, XCL1, CDH5, SLC7A2, CDK19, POLB, SLC1A5, ELANE, OLR1, FN1, CPPED1, ATP6V0D1, PTGS1, BCAP31, DHX9, ITCH, HYAL1, NR1H2, NGFR, CD5, THBS1, XIAP, CCL14, CLEC7A, HRH4, FKBP5, CDO1, PRKCH, TMX3, THEMIS2, HLA-DRB5, SLC39A1, TICAM1, SERPINF1, CYP27A1, PRKCQ, TLR3, PIK3CA, GPR68, PDXK, MARCO, RBPJ, BST1, CXCR1, FCGR2A, CPTP, TNFRSF25, PRDX1, SLC11A1, BCR, CD40, CD80, CCL5, SEMA4G, IL17RA, NLRP12, TIRAP, KIT, JUN, CEBPB, TALDO1, TFR2, ITGAX, ZBTB46, STXBP5, SCARB1, RNASEK, UAP1L1, DROSHA, ETV3, C3AR1, CHID1, ASAH1, TCIRG1, ZYX, STK16, BCL2L1, PLA2G4B, TLR5, IL36R, PPARG, HYAL2, PARVB, ADGRE1, ATP6V0B, BPI, MYLK3, CD36, PDGFC, FOXP3, PTGS2, HMOX1, MAPKAPK2, TYRO3, PLAA, GPR42, PSAP, SH3BP2, DUSP5, SFTPD, CD47, NRROS, IL20RB, RARRES2, EMP3, IMPA1, LFNG, LCK, FER, BRD4, IL23A, GM2A, MREG, ADA, CXCL8, IL1B, CCL18, CX3CR1, LITAF, CCR4, GAS2L3, SERPINC1, FYN, TBXA2R, DCSTAMP, DDT, PLA2G2D, ATG3, LTBR, UBE2J1, SLC35F6, SCARB2, ADORA3, TRPV4, SERPINB2, MFSD12, SOCS5, MSN, TBC1D23, PLA2G2A, NAGLU, CD55, CXCR3, MST1R, AXL, ADAMTS12, NFKBID, VEGFA, C5AR1, GAS7, CD164, TNFAIP3, TGM2, ARPC5, NOD1, BLNK, RAB31, TIMD4, PLA2G7, C5, C1QB, CYP26B1, PLSCR4, KLF4, SDCBP, CD74, RAB20, MST1, CSF2RB, UGT1A1, DNASE2, S100A8, APP, DUSP6, LCP1, RIPK2, CXCL16, MFNG, MAP2K3, PTGER3, DRAM1, LIPA, STAT3, TGFB3, PER1, NDST1, NR1H3, HIF1A, PHB1, LRP1, C1R, FNDC4, LRRK2, PTX3, SQSTM1, SERPINE1, CXCL9, P2RY12, TIPE2, VCAM1, ATP6V0C, NPR2, SMPDL3B, GALNT6, PTGER2, ZDHHC20, IL17B, TGFB1, F3, FADD, NDRG1, GPC1, ITGAM, CLEC4A, SIGLEC10, FCGR1A, ATOSB, TLR6, MYO1E, CCL22, CCR7, DNASE1L1, FURIN, CD300A, PLGRKT, RELB, TREM1
Column: JVI.00876-19-sd003.xlsx-Gene_expression_in_sheep-Human_gene_symbol
Caption: Supplemental file 6

Genes (1838): TMEM47, BEND6, B3GAT3, TNFRSF12A, SMARCA2, FCMR, PLCXD1, OSBPL8, CRACDL, FGF10, CCDC106, ARHGAP27, GRINA, SELENBP1, FARSA, SLC16A14, CCDC82, CYP27C1, PDE5A, BOLA3, LRRC2, GIMAP5, ETAA1, NKAP, CSF2, LAMP3, ACSS2, ABHD3, ULK2, SSC4D, KLHL24, NECTIN1, NHP2, CISH, GNG2, COG2, CDCA3, EIF4A1, KCNE3, CERKL, HEY1, MFSD2A, ADAMTS8, PLXNB1, NAA40, TCF21, ROCK1, TLE6, NHSL2, DNAJC22, BRIP1, ADH4, TESPA1, SLC7A10, JPT2, KRTCAP3, IRAK1, ARFGAP3, PSRC1, MORC3, RAPGEF2, HOMER3, RBP1, PTK7, NOXA1, NONO, LRRC66, COL6A3, MAPK8IP1, NR1D2, COL26A1, TCIM, PAPSS2, MUC3A, GTF3C3, SASS6, MEX3A, ATP6V0A1, KAT2B, ETNK1, MED6, PCDH15, SLC38A10, ATRIP, CCL26, CLEC3B, CD38, UBE3A, AKR1E2, CNTRL, RMC1, PNP, SCN4B, CCDC85C, FUT8, ALDH4A1, TMC4, SLC46A3, ASXL3, FGD2, ST3GAL1, CLDN3, CCDC69, CCDC190, SHCBP1, TMEM54, PCBD1, IFNGR1, RFX6, FOSL1, ZNF365, FNDC3B, ALAD, TXNDC5, GLUD1, BCKDHB, PHYHIPL, PLEKHG6, PODN, PGM2, ZBTB7C, ADAMTS6, MACF1, SESN3, CCNB1, SORL1, SCARA3, AGR3, EML4, THBS2, DDR2, UBE2U, NUAK1, ICAM2, DBP, RYR2, ADGRE5, SLC1A5, PITPNM3, PLEK2, THBS1, SEZ6, TTC7A, GAPDH, ARAP2, ZNF564, CDHR5, ATP2B1, TLE2, GLS, SFTPD, SLC36A4, IRAK3, SLC6A16, KIF22, IRF6, P2RY14, TMEM141, CBS, EPHA7, UBE2C, CDH20, COL13A1, CYP2S1, SLC25A28, IL27RA, GNS, ASXL1, FOLR1, ABCA1, SLC1A3, CR2, FRAS1, ILF3, C17orf58, CD300A, POLR2G, P4HB, DPP3, ZFP37, RACGAP1, SACK1A, SIPA1L2, CXCL14, SP5, NOVA1, SLC16A12, GCHFR, MTMR1, VPS33A, MUC15, MBOAT7, EML1, HIVEP2, MOGS, MYBBP1A, PIK3C2G, LSR, RGS6, PKM, IRX3, TMEM79, PSPH, CAMKK2, RTN1, REV1, LARP1, ITGB4, NHSL1, POR, CLK4, RPL13, KCNK5, CA12, FAM13C, TMUB1, RHPN2, EPOR, RNF144B, HDLBP, MDK, MPND, TANGO6, NAGA, SMPD2, ELP2, DLC1, IL15, FRMD4B, TSTD2, ACSL5, CD46, GINS1, ASRGL1, RASSF7, AMZ2, KLHL13, LPAR2, UQCRC1, VCPIP1, NHERF1, SMAD7, HYOU1, HDAC5, B4GALNT3, PHGDH, CKAP4, GSR, IDE, FEM1B, CLIP1, HIF1A, JCHAIN, PKN2, FTSJ1, KNOP1, MPP2, IGSF5, SPTA1, NDST1, RACK1, SDC4, SURF4, CD36, SERINC2, XBP1, RHBDL2, TNFRSF10B, USP20, MYO16, INPP5K, HS6ST2, TNFRSF19, ATP11B, ALG2, TFCP2L1, CLSPN, TMED2, RASEF, LPCAT3, AKR1C2, VSNL1, FRMD3, SPINT1, CXCL8, EFR3A, ENPP1, CYP39A1, PLSCR2, CA4, H6PD, PTPRF, LCN2, CD63, ARHGEF26, FRRS1L, DCDC2, VPS4B, MDGA1, NLN, HSP90AB1, MLLT10, CCN1, ACP3, PAQR3, DCUN1D3, BPI, NISCH, FRMD8, P2RX4, C1QB, MEIS1, SACK1H, RECQL4, RPA2, FCGR2A, RTKN2, USP25, IFT25, DLK1, XPR1, TMEM135, BLVRA, ACVR1B, SPRYD7, MALL, MAOB, COLEC12, RPL6, CDC6, ATP5MC2, SMOC1, NAALADL2, DOCK4, SFTPB, B4GALT5, SLAIN1, CCDC66, PAG1, SFXN1, ACAP2, GANAB, UCK2, CDK2AP2, ADAMTSL2, HOXD1, GCDH, GIMAP7, TBC1D2B, IPO4, GRIP1, DTNA, BRCA1, ADAMTS4, MYO5C, MIDN, CXCL6, HMGA1, SEMA6D, PATL2, MKRN2OS, TTYH3, CDH6, SLC6A9, LGI2, AGPAT2, FHL2, HSD17B12, TNS1, TESK2, IFRD2, ITPR1, DPYD, ZMYND11, DIAPH3, AGFG2, BMPER, DNAJC3, SYCP3, TEF, C12orf56, MAP7, CLCA2, C1orf210, KRIT1, HSD3B7, SERPINE1, IKBKE, PLA1A, BSPRY, SYVN1, LRP8, SLC7A2, UBE2S, FZD3, POLI, CFLAR, LMNTD2, NRG2, PPARG, PRDX6, SPP1, MYO9A, WDR19, ESRP1, SYF2, LMNB2, NSD2, PAX8, MTUS1, CAMSAP3, PKP2, HHIPL1, THEMIS2, NR3C1, CEBPB, H2AX, TAPT1, LYVE1, FLNB, LARGE2, SPOCK1, ATP13A3, TMEM132A, KLHL38, RAB39A, AHCY, CDC25A, KDELR2, ROS1, FBXL7, CKMT1A, SFXN5, ERP29, MAT2B, CALR, FREM2, CELF6, EREG, CCL2, INPP1, PDIA6, ODC1, CD8A, GARRE1, DENND5B, HHAT, RPS6KA5, PTH1R, PDIA3, ENTPD3, MTNR1A, CCNDBP1, SYT7, KLHL25, NOL8, BMP1, RBBP8NL, TBXAS1, COL8A2, PDIA4, VILL, DPAGT1, FAM135A, PYCR1, GOLPH3L, KIF12, JMJD7, CLIC2, FASN, ARHGEF6, PSTPIP2, PKHD1, CHD4, TEX2, SYNE2, C4BPA, SYNE1, FGF20, OGN, IRF1, GPRC5A, MTHFD1, PLEKHH1, RMND5A, TRIP13, FABP4, IRX5, REPS1, ILDR1, MPZL2, JMY, ALPK3, ARHGAP15, IGFBP2, PDZD2, HCK, KCNJ10, PRSS8, PCLAF, IGFBP3, NPR3, WDR49, KIF5C, RCN2, SSBP2, GPX3, ALDH1L2, RENBP, IGF2R, COMT, HDGF, PTPRM, SOX6, ARHGAP11A, SCG5, RESF1, CYP27B1, IL1A, CCSER2, ARSK, CDC25C, RUNX1T1, PALS1, MTFP1, LRATD1, EPHB2, SPTBN2, ISYNA1, WWC1, CIT, C6, WDR41, CACNB2, PPP1R14A, EPCAM, NAPSA, SYT8, TC2N, NEBL, TBX4, AKNA, SBF2, SLC35B1, SRCIN1, MARK2, PLPP2, SORD, SLC38A11, ALG12, KCNH2, MINAR1, NAPA, TM9SF4, PLAT, MPI, SFTPC, PALM3, PDLIM5, CAVIN2, SOX4, UTRN, CTSC, MAP3K20, KBTBD6, CLEC7A, DENND4A, AASDHPPT, PLA2G4F, MAGED1, SUSD1, DNA2, SLC33A1, PRDX4, ADAM15, NAALAD2, UNC5CL, GAR1, HMMR, FZR1, TRAF4, TTR, SCNN1G, TAL1, CD24, UHRF1, MRGPRF, ARGLU1, ARRDC4, LMO2, KMT5C, CDK2AP1, TCF12, FBXO25, RIOK3, MAPK6, TUBB3, SORBS3, STEAP2, GPX4, ATP5F1A, BRI3BP, HSP90B1, HDAC1, APOL3, FBP2, STAG1, GLCCI1, B4GALT1, GFUS, SFRP4, ATP8A2, KDELR1, SELENOP, KCNC1, MYBPC2, EHF, ZC2HC1A, CHST6, CTNNAL1, CDK19, FCRL5, STK39, KCNJ15, AHDC1, ZRANB1, RHOD, MME, SERTM1, SLCO4C1, FMR1, USP40, CBLC, RGL3, SPC24, ZSWIM5, CXCL12, KLKB1, ATP8B1, CLDN2, CIAPIN1, ALDH2, DAGLA, DCHS2, AFF3, MUC1, PDGFC, ACSM3, EPB41, TSPAN15, ROR1, RASGRF2, EPB41L4A, SLC39A14, FRRS1, AP1S1, CLDN4, CACNA1D, SPAG5, PTX3, CCR5, RB1CC1, NCR3LG1, CMTM4, ZEB1, CREB3L1, PTPRU, ABHD2, ADGRF5, TM4SF5, KCNK10, IQSEC1, LRRC8E, SLC2A12, POU6F1, PIGR, TEK, TM7SF2, SLC27A4, KDF1, DYSF, PCGF2, SAMD10, CNDP2, KIF20A, TMEM150C, EXPH5, TINAGL1, GART, ZMAT3, GPRC5B, SLC25A22, TMEM120A, SDS, ANKRD1, TICRR, STK33, GRID2IP, SERPINI1, TAGLN3, BAIAP2L1, TSPAN4, NOX5, SMIM3, IL1RAP, STT3A, PLEKHA4, SLC44A1, SLC1A2, CACNA1C, KDM5B, B4GALT6, PARM1, DSP, MYBL2, ELF3, IL1RN, RNF150, TOP2A, LDHA, AKTIP, FHIP2A, CRB3, NR2F1, KCNMA1, AGL, RBM47, CCL4, PLOD3, CACNA1H, ALDH1A1, RRBP1, DUSP5, ZNF212, TMED9, SQLE, SLC29A1, MMP13, MXRA5, GINM1, GPR176, AGR2, GRHL2, TMEM92, DUOX2, UPRT, ADAMTS18, HAS2, KIF18B, CLCN4, ERCC6L, EIF3A, FRK, MPRIP, PFKL, GSN, GPC1, MICALL2, RAB18, MNMIP1, CTNNB1, FAM234B, SGSM2, ELMO3, CBX2, BRD7, S100A9, TNFSF10, KRT8, CCDC160, PDE3B, STRADA, AIFM3, BBS4, CLIC1, SLC6A4, AFF2, ANXA4, FCGR1A, SLC26A9, COL8A1, INPP5A, ATP2C2, CLPX, ECM2, TJP1, FHDC1, CLU, JMJD1C, EPHB6, GJB2, PROM2, CELSR3, ETV5, SLC45A2, MICAL2, CHN2, MAP3K3, IQGAP3, ARHGAP42, LHPP, HSPA5, GAB1, FBXO44, PPM1L, RNASEH2A, FAM221B, PAFAH2, CCL19, FBXL3, SLC2A10, IL6, UBALD2, ENC1, ECHS1, ADCY5, C3, TLCD4, PALM2AKAP2, SPHK1, RASSF6, CCDC51, TASOR, DDR1, ANO10, SHISA2, FHIP2B, CLEC4G, CD164L2, ATOX1, ATP10A, STK32B, TBK1, ANO9, NEK6, TRAT1, DACT2, GPR174, ZNF583, FGD5, KCTD14, SUSD4, SLC25A32, MID2, PCK2, NLGN2, MYH11, SLC39A7, ELOVL1, CASP6, CYP2B6, OSMR, SPTLC3, CRYBG2, KIF4A, CSF1, TROAP, ACKR3, OLFM4, PPP1R3B, TBC1D9, CALCRL, ELMO1, ALPL, C4BPB, CLASP2, CASK, CCNF, MID1, NR1D1, PGAM1, TMEM229B, CD1A, LGI4, HLA-F, BANK1, SERPINI2, VCAN, CREBRF, LMO7, SELP, ZEB2, PIMREG, INAVA, ACP7, KCNC3, ADM, VAMP2, LOXL4, SCAF11, ATAD3A, DMD, GCNT3, SRC, ENO1, DPY19L1, CFHR5, GALE, RAB25, ELAPOR2, SEMA6A, HOXA5, PCYT2, ACKR1, SESN1, ANKRD29, MMP9, ZNF215, PHF13, TMEM26, LRRC55, PRR36, GNAI1, PPFIBP2, TMEM50B, RTN4RL1, STK17A, CAV2, LRRC8D, PRKCSH, ELOVL7, ST6GALNAC4, TMEM184A, DOC2A, LDB2, TMEM63B, DBI, SLC30A7, REEP6, CDHR2, FRMD1, AHCTF1, CFTR, NFE2L3, CLDN1, TADA1, MESD, BRD10, USP24, TBC1D4, CARS2, CLEC9A, AIF1, ZNF185, OTOGL, KCNQ1, DCAF6, ADAMTS5, CSKMT, FOXM1, FLT4, SETD2, SOX9, AIF1L, LRTM1, ADH7, TAF1D, MELTF, KANSL1L, APPL2, DCLRE1B, STEAP3, TPPP3, MACC1, SOS2, SACK1G, TGFBR3, CCT3, IRF7, SPRED2, SRM, RAB3D, PPOX, SLC7A1, SLC16A13, DGAT2, ENPP4, MEAF6, CCL18, DIPK2A, AREG, RUSC1, MMP11, TLE4, PLEKHD1, AMDHD2, HID1, SECTM1, IGSF9, ADAMTS19, SLC27A6, PCDHAC2, SLC22A4, GTSE1, RGS7BP, MAP2K3, LIMD1, SORT1, BLTP1, CARHSP1, SLC37A1, KNTC1, GPI, NCKAP5, PDGFD, PRDX2, HCFC2, ACO1, ST6GAL1, CNTLN, PAFAH1B3, AHNAK, LIFR, NAMPT, PUM2, ATP6V1C2, AP1AR, CTSL, FYB2, CERS2, MLEC, EIF4G1, PNRC1, PITPNC1, ASF1B, MS4A7, DFFA, DDIAS, ARRB1, SESN2, PHB1, MELK, VWA7, DTNB, MYCT1, CCDC120, ZNRF3, SLC13A2, KRT6A, GMPPB, XPNPEP1, PCMTD2, LYPD1, YJU2, IDO1, HOOK1, CCDC102B, DLG5, TMPRSS6, GPD1L, ASGR2, SOAT1, UBFD1, PLSCR4, RAD51, ALDOA, KIF13A, EPAS1, TFR2, GRIA3, ZNF621, MTURN, MRPL10, TTK, NEDD4L, NECAB3, IGFALS, FMNL2, BOD1L1, C1orf162, ZNF703, WNT10B, B4GAT1, SGCA, SYNM, CCNB2, NAIP, COL23A1, ITPRID2, RPLP0, IVL, VWA2, DCBLD1, PLPP3, ALDH18A1, RPL15, SLC11A2, SPAG9, MAGEL2, PRTFDC1, EEF1G, SIGMAR1, SACK1B, GZMA, NPM3, ATP1B1, LY86, MAML3, SLC2A5, TOR1AIP1, USP7, ARHGEF18, HJURP, HKDC1, GALNT6, GRHL1, NUDT4B, ZNF70, STAP2, KPNA3, RASGRP1, DOK5, LRCH3, IGSF10, GOLIM4, MFSD8, RBPMS2, LTN1, ING4, FGFRL1, MYRF, STOM, PRRC2A, CAPN1, CAPRIN1, SLC25A5, C1QA, TKFC, COQ8A, AP5B1, PCCB, RPL12, ST3GAL2, GSTA1, SAXO6, TMEM74, GATA2, FPGS, LRRC57, NTMT1, ARHGAP44, RABEPK, PLXNA4, TMEM144, PRKCB, CADM3, CPE, CPOX, COL17A1, GYG2, TTC38, DENND5A, DUSP26, FGF7, ZMYM1, LYPLAL1, STBD1, KHSRP, SNRPD1, DRAM1, PPP1R9A, TMEM150A, SLC22A3, FRMD4A, RSPO1, DMXL1, ARHGEF37, RFTN2, MND1, FAT1, CRABP2, MTHFS, CANX, SEL1L3, TMEM245, CRLF3, PRR13, EXOSC9, PREP, EPDR1, GALNT5, ILDR2, LTBP4, CHST10, GFPT2, ITPR2, ATOSA, GSTM3, GFPT1, TNFRSF6B, MMD, KITLG, NFATC4, CLDN6, KIF2C, PEAK1, CNPY2, HNF1B, CSGALNACT1, ID3, MAMDC2, CPEB4, STAG2, SPINT2, ARSA, MVD, ADGRA3, NME1-NME2, CHRNE, RNF20, CENPK, SSH3, GATM, CDH3, RNF43, TLR10, FMO1, TP63, ABCB9, ARHGEF19, WDR46, HERC1, TUT4, ANLN, PRSS22, PRKCE, NTN4, ADAMDEC1, NR1H3, CEMIP2, SLC25A13, CFI, IFI30, PRG4, HM13, FXYD1, DHCR7, FANCD2, TREM1, FGFR1OP2, ADAM33, RFC1, STRIP2, ART4, MYO10, TSPAN6, TMEM97, PDE7A, DCSTAMP, BCL2L15, ASGR1, FAM174B, TPD52L1, MOXD1, PLEKHA7, MARVELD3, TMEM53, MPP3, KCTD19, TNFSF18, CDC42BPG, ZDHHC3, SLC25A10, CAV1, USP6, DICER1, CARD11, RPS6KA3, MAPK13, EFNA4, PTHLH, TRAFD1, SMARCA4, HOOK2, STK32C, KRT18, CDC20, CLINT1, P4HA2, SCEL, KCTD3, SLC12A2, ADK, TNS4, TMEM102, EZH1, WFDC2, MEGF10, LPL, KIZ, CLDN7, CDKL1, SH3GL1, DUSP6, PF4, RAB12, ANKRD12, DPYSL2, MMP14, CHST11, CLSTN2, SDF4, BDH1, STARD13, DENND6A, DUSP4, NYAP1, NACC1, CDH4, FHL1, ZMIZ2, SLC26A4, FOLR2, TSPAN11, SRSF9, PPP2R5C, ZFHX2, TGIF2-RAB5IF, RAP1GAP, VPS54, LURAP1, CD8B, SGPL1, PKDCC, NIBAN1, NOXO1, CEP85L, ARHGAP21, THRA, SCN3B, CADM1, EDNRA, SMO, PRDM6, ALG5, DDX21, FAM149A, CCDC9B, C11orf96, GHR, DNAJC12, ARNT2, MMP19, SLC6A14, PLCB2, SLCO4A1, DOCK5, ITPR3, NUB1, TMEM59L, PGAP6, RBM48, CHRD, FKBP11, USP33, MIER1, SLC25A39, MYOZ3, RAPGEF4, PCYOX1L, PRMT5, ACCS, CLIC5, FBXL19, KBTBD2, AP1B1, HIP1R, EIF5A, HPRT1, SSR2, ABTB2, NOMO3, TNF, CDIP1, STRBP, TRPC6, HSD17B13, HPN, BHLHE40, CRLF1, TXNDC16, FBXO8, SLC5A6, YWHAE, FKBP2, RDH10, ACAT2, FERMT1, POC5, PLPPR2, TLR2, STARD9, CD44, GLDN, PLA2G15, SCN2B, DLGAP5, RND1, FLVCR2, HNRNPA3, HACE1, CREBL2, TGIF1, NBR1, BZW2, TM9SF1, TMOD1, BTNL2, BRCA2, TACC1, NEO1, ZG16, SIRPB2, AP1M2, FOXA2, SEC14L3, SLC22A16, SHB, KRT23, AXIN2, DDC, FGFR2, ETV4, TRAM1, CHI3L1, UACA, NUFIP2, CLCF1, SULT1A3, CLK1, SEC61A1, C9orf50, TRPC1, SEMA4D, ZNF622, ADSS2, AMER1, FMN1, ADAMTS17, RIPK2, PTGS1, PPP1R12A, SCD, HMGN1, NIPBL, LRRC59, GPBP1, PCBP4, IRS1, SLC38A3, MMP1, TFRC, HMCN1, ST8SIA5, AEN, ZDHHC17, S100G, C3AR1, MED13L, LRRN4, TSC22D4, TTN, TRPM4, VMP1, GPD2, ATRNL1, NIN, GPRIN2, SERPINE2, NCOA1, GYPC, EPHB3, TEAD3, FGFR4, EIF4B, SH3RF3, LEF1, DECR1, FZD5, SEC24D, ZCCHC24, ASPG, TNS3, TBC1D8, SVEP1, ACTN2, ENPP5, SHROOM2, MLF1, VWA1, CENPF, EXO5, PPIB, EPB42, SLC16A3, CDK17, GMDS, CPED1, TBC1D30, APEX1, SOX5, SPHK2, CASP14, MAGI3, CBARP, MOCS1, ACSL4, FOXP4, BMP7, ZBTB7B, CDCA2, LIMCH1, CYP1B1, PI4K2B, MEI1, TRAP1, MC1R, KATNAL1, WTIP, GNMT, CA11, TBL2, EDARADD, ATP6AP1, RBL2, YPEL3, SLC39A6, WASHC2C, PPP1R2, CDK1, NEK2, PPM1H, MAB21L3, CYP8B1, ELAPOR1, ETFBKMT, GALNT3, NFIL3, LUM, CHRNB1, MAF1, ST14, TSPAN3, DAD1, EGLN3, MYO7A, HSPG2, SDF2L1, LGR5, RASL12, FAT2, PGF, CTTN, HERC4, SRPX, AMOT, PHACTR2, NRF1, CPEB1, RARRES2, PLA2G3, QKI, GATA6, INSIG1, CDS1, CLTA, SMIM20, ARHGAP33, GUCY1A1, CEP120, KRR1, TJP3, HPGD, MRPL14, EPHA2, DOCK8, NFKB1, DCC, SLC46A1, RPS19, OSTC, TNFRSF25, BACE2, CRELD2, RNF13, RGS5, UST, DHRS12, NXPH1, C7, LSM12, MOGAT1, ARHGEF16, HIPK3, STX11, CCR3, RIPK3, FBL, SND1, SSBP3, ARHGEF38, SDC1, KCNN4, VARS1, SATB2, TRIP6, ADGRE1, PGD, FIBIN, TMED3, FAM50A, CD274, AADAC, GPR155, TGFB3, TXNIP, VLDLR, RPS10, BAHCC1, PTPN5, CD163, GPBP1L1, AQP8, TTC39A, INHBA, ABCB6, GPR75, DOCK3, ADSL, GORASP2, CPM, ANKS4B, LAYN, SH3D19, TBC1D23, LARP1B, RDH5, CRELD1, FOXP3, ASPM, IRAG2, LRRN3, AURKB, S100A12, R3HDM4, FBLN7, URB1, PLPPR4, KPNA2, GNE, ATP13A2, LGMN, GJB1, FBXL5, GRIA1, S100A8, TRIM65, ATG2B, LRIG1, CSNK2A3, TMEM117, CD1D, ESCO2, SPATS2, TTC28, PIAS1, FBXO3, CDCA8, NXPE4, PGC, GNG10, SPECC1, E2F3, HBA1, POLE, TMEM208, GRB10, SCN1B, SFN, MPHOSPH9, CILK1, PSAT1, HERPUD2, TRAPPC8, PRC1, TPI1, PLS3, PDIA5, SYT15, INPP5B, LRRC4C, MERTK, MARF1, YDJC, PLAGL2, SHE, FCRLB, RHNO1, CDH1, STARD8, ENOX1, PRXL2A, WNK2, NFIX, PNKD, CLEC5A, GLIPR1, GNL3, PDZRN3, LRP3, CHDH, ARHGAP20, SLC17A9, BTG2, FRYL, AMPD2, ANG, MCTP1, PLAAT3, WNT3A, CRBN, IL6ST, TUBA4A, PRKD1, SANBR, NKD1, SNX25, PTPRN2, PRPF38A, XG, KLRD1, SUMF2, PLEKHA8, RRP12, TFF3, WDR48, PKP3, AUTS2, MANF, ZNF518A, PACSIN2, LARP6, BPGM, SEC23B, OLFML1, RCAN3, TAF10, LDLRAP1, PHLDB2, TM4SF18, ADRA1A, COPZ1, PTPRB, PPP1R10, USP53, ALG3, PVR, CPD, DDO, SSR4, TOP1, ANKRD44, FAM78B, RTL5, FBLN2, FSD2, NT5E, ARFIP2, RRP7A, DLG3, SMCHD1, INCENP, MAGI1, USP35, GGCX, PLN, HGF, NAPEPLD, CACNB3, STT3B, MSI2, SLPI, SLC2A1, CCDC183, SUCLG2, LHFPL6, NANS, ABHD11, PCNX3, BPIFB2, GSTA4, SEPTIN1, GRK5, PPIF, CEACAM20, SULF1, DAPK1, CCDC159, SLC39A8, MEIS2, PRPF3, C5, N4BP2L1, NOL4L, IRX6, CD300LF, MCM10, CCRL2, UBB, TF, ZFYVE9, CYB5A, PATZ1, SLC7A5, ATP2B3, SLC16A10, GCGR, S100A2, MTR, IGSF8, PGP, C9orf152, CLEC4D, PDZRN4, FBLN1, UBE2T, TNFAIP6, SLC67A1, RHOU, ADRB2, PAPSS1, CIART, RRM2, RNASE10, PGM1, AQP9, LGI3, CLDN15
Column: JVI.00876-19-sd001.xlsx-Significantly_dereguated_genes-Gene_Symbol
Caption: Supplemental file 6

Paper: PMC6803282 (part 4 of 5)
